Paper: PMC4039019
Gene lists read by software from the paper's tables and supplementary files (Rummagene). Names were converted to human gene symbols, whatever the organism studied; row order is not kept.

Column: v1.xml-Table_2-Family_Gene
Genes (22): GATA2, GATA3, GLI2, HES1, HESX1, ISL1, LHX2, LHX3, LHX4, NEUROD1, NR5A1, OTX1, OTX2, PAX6, PAX7, PITX1, PITX2, PROP1, SOX2, SOX3, TBX2, TBX3
